Gene lists read by software from the paper's tables and supplementary files (Rummagene). Names were converted to human gene symbols, whatever the organism studied; row order is not kept.

Genes (1653): RFWD3, ZNF629, NME7, STEAP3, SLC25A20, PABPC4, OAT, CD70, ISCU, BPIFA2, SAMM50, EXTL1, EP400, HSDL2, CNNM3, LIAT1, NFIA, SCPEP1, TBC1D23, CBX6, MYL4, TMEM63A, RABGAP1L, CNTN1, OTUD7B, GLT8D1, FAM3C, ATP5PB, NOP58, CCDC51, MOB2, FBL, ASAP3, CCDC50, MRPS27, NSMCE4A, CTBP1, ALAS2, NIPSNAP1, CCDC61, TEX2, UTP25, SKA1, TBC1D17, ANKRD60, NLRC4, TMEM43, GAPDHS, PUS7L, SLC40A1, MCCC1, SPATA20, CERS2, CDC27, IBA57, VIRMA, PHB1, RPL23, FBXO7, TNFRSF10B, ATP8A2, ZFYVE1, GDF15, HAGH, PSMD6, SLC44A2, CWH43, EIF1AX, NDUFAF4, B3GNT2, KEL, ZFYVE26, TMEM161A, MEAF6, PON2, SPTB, ACADS, DTNA, DHODH, QNG1, PGRMC2, ZNF224, TRIP6, SFXN4, ARHGAP44, RP9, PYCR1, HIBADH, STAB1, LMBRD1, ATP5MF, GGPS1, NDUFB10, BBX, BCAP29, MBTPS1, MFN1, DNAJC11, BCS1L, FAM111A, TSC22D1, RAP1GAP2, UBXN6, PIP4P2, PHACTR4, GALC, RAB18, PROM1, SEZ6L2, TTC3, ALDH3B1, UGCG, MGAT3, SERPINE1, ADGRG4, HMCN2, E2F4, ACSS2, LAPTM4A, CDH26, GCDH, FUNDC2, CMSS1, ATP5F1C, POLR3GL, TDRD3, FIBP, H1-5, MED22, SPATA31H1, UTP6, MTFP1, KRT10, TMEM59, LGALSL, MPP1, H2AJ, MAP2K3, HSD17B12, ZDHHC5, CEMIP2, GART, TSR1, RHOT2, TMEM168, HSPE1, NCS1, SERINC1, MTOR, PPA2, ETFDH, GID4, UQCRQ, PEX1, RAD23A, MTMR4, AMER1, FAT2, MTX2, RAG2, TUBGCP3, UQCRH, TMEM209, PGPEP1, C19orf47, CTNNA1, MUC16, CCHCR1, SYT3, AZIN1, MIPEP, DUS4L, SH3BP2, MPDU1, CCDC146, CDKAL1, CSTF1, TARS3, RBM41, CTSB, AP4E1, IL1RN, STAMBP, TEFM, OCA2, HSD17B10, ELMOD2, PFKFB4, OCIAD2, FCF1, EMC8, GFI1, CD46, PIGK, H1-2, KRT1, S100A6, SKIC2, CHDH, HBS1L, LAMP1, NFS1, TRAF6, HBD, TRAPPC12, NAXD, TTF1, TACSTD2, LMNA, HIP1R, SMARCA1, UBXN2B, CFAP299, TSFM, NCOA4, ARL3, ST3GAL2, COX7A2, NDUFA10, C1QTNF5, GRWD1, WDR45, SLC29A1, PLA2G6, KLHL13, DCDC2, TRAPPC4, LDLRAP1, ACCSL, THEM6, JMJD4, ARMC10, NLRX1, OXCT1, H1-3, SELENOO, FCHO2, JUP, PITRM1, IL17RC, TRIM4, ZIC4, HP, TTLL12, PKP2, USP32, POLR3A, ACAT1, RAD18, IFIH1, NFKB2, PDCD4, GCFC2, LRBA, TIMM44, CTNNBL1, ATP6V1C1, APCS, CEPT1, HMGCL, PPT2, ZNF346, POFUT1, GPD1L, TEX10, COG6, CYC1, RFC3, SPINT2, DPAGT1, SHISA8, EML5, RESF1, NDUFA6, CD36, TRABD, UQCRB, SPTBN5, RAP2B, ACSL5, ILKAP, GALNT2, IRF6, TMEM205, ADAM29, HMG20A, VPS11, ZNF608, UNKL, SLC38A5, SNX15, COG7, PECR, TF, LIMK2, BCKDHB, SMIM15, PDZD11, FRRS1, GTF2H4, THG1L, DSTYK, MRC1, SKI, HSPD1, CCNB3, WDR27, ALB, LTBP3, NOB1, ISOC2, ACADSB, RTN4IP1, HECTD4, CARD11, HPS4, PPIP5K2, NCOA2, COPS6, GNL3, RUVBL1, RALGPS1, SSBP1, MMGT1, ATG2A, HMBS, IFT81, GEMIN2, GET3, LGALS7, NDUFAF6, RAB21, PIK3R4, DDHD1, PABPN1, KDSR, TUBGCP4, MYO19, STAT5A, BOLA3, FIG4, MFAP3, MYO1C, TAF5L, H2AB2, SCFD2, DPH1, CHCHD3, C5orf22, NUDT19, GSTM3, MCTP1, UBR4, CISD2, KRT5, BSDC1, ERBB3, LDLR, PPP2R1B, MYLK2, RPL34, NEDD4L, MYH3, GALE, ARHGAP6, BOP1, LSM4, RPS27L, CLCN6, ARL8A, ALG11, ENG, PTPRJ, APLP2, GPR75, EEF1E1, ATG4D, SPR, CCP110, RLIG1, NPL, ODF2, NDUFB11, PHB2, DOHH, PCSK9, NQO1, TOMM6, FAM43B, S100A4, IGF2R, SLC26A2, NUP210, RUFY4, MCEE, MRM3, POLD1, VWA8, USP35, MRPL46, ELP4, ATP6V0A1, MTPAP, MICU2, ZFTA, TFIP11, WDFY1, FAS, SLC12A6, UMPS, CFAP36, BLTP1, LPCAT3, SPG7, BLVRA, S100A13, LRP5, KGD4, RAB35, RETSAT, ADISSP, UQCRC2, NUP160, PROS1, LRP10, ATG5, PEX3, MYBPH, MAU2, BCL2L14, FUCA1, SNX8, TIMM23, SLC7A1, HARS2, LRP1, CPNE1, SOD2, ZNF577, ARHGAP19, EIF4A3, SLC25A5, NDUFS8, ZSWIM7, HADHA, ECSIT, SLC39A3, MMUT, P2RX4, MAP3K15, CDYL, REXO4, FYCO1, GNPDA1, PRSS3, TOMM22, HBP1, APTX, PYROXD2, GTF2H3, RIPOR2, TUBA8, SETD7, PMPCA, SRD5A3, RBL1, PSMD14, NDUFV1, GID8, VWDE, ATRN, FASTKD1, TGM2, RGPD5, TXN2, DHFR, RNF123, ATP2C1, RAD50, RTCA, CD151, SLC4A1, FCGRT, ERCC3, PANX1, INTS6L, GLRX5, SNX13, AMMECR1, BPHL, ZNF841, C6orf89, APOB, EMC10, ISCA2, PTGES3, NDFIP1, OXSM, SLC25A6, SDHD, DHX37, ATP5ME, HBG2, GSTT1, MYO15A, ECI2, DMAP1, KIF22, HBE1, APOE, SDHA, NOM1, ITGB1, MAGEB18, GPHRA, NDUFB8, TSLIG3C, SURF4, MTG2, DLAT, XPC, H4C1, LYRM4, IRAG1, RPF2, PELP1, ARFIP1, TMEM94, SIGLEC1, CEP44, LONP1, RIDA, MTX1, DLD, LETM2, POLB, REXO1, H1-4, DHRS11, ADGRG1, NOL9, TFCP2, NCEH1, TTI1, AAGAB, PCYOX1L, TUBB1, SLC1A2, GNL1, MED6, WNK2, RRS1, RSBN1L, PHC1, DMD, GALNT5, CMBL, NELFCD, PER1, CA8, MAP2K2, RAB4B, SUMF1, AASS, NDUFAF5, APOBEC3C, EEF1A1, KDM5B, ADGRF1, HECTD3, ARPP21, ARHGEF18, THUMPD3, TRMT5, ZNF830, ESCO2, CEP20, DRC8, ST6GAL1, RNF130, ATP11B, BYSL, TM9SF3, GUF1, ORC3, C1QBP, CDC16, TNFRSF10A, NPPB, JARID2, DDI2, PC, CHMP2A, TSLIG3A, SLMAP, ATP5F1A, TRMT10C, ABHD11, PPM1A, H2AC4, APOOL, CIP2A, GABARAPL2, RECQL5, PTPRF, GCLM, ANKRD1, TOMM5, STK25, ERVFRD-1, GSTM1, UTP20, MGST3, ATP6V1D, TKFC, MACO1, SH3GLB2, CHCHD2, DAG1, EXO1, NDUFS3, PDK3, CLIC2, HEBP1, MYBBP1A, MEPE, GPT, PANK4, GOLIM4, TUT4, ECEL1, ATP10D, IMP3, FMN1, PRAG1, SLC26A1, RFESD, MINPP1, GSTCD, SYNRG, TMEM109, VDAC3, DPF3, NUP155, NPC1, METTL23, XPNPEP3, TUBA3C, SLC43A3, LANCL2, NUP210L, PNPT1, MORC3, EPHX1, NUP62, CXADR, CYBC1, IREB2, GATD3, EPDR1, NCAPD2, SLC25A12, CLEC1B, CD9, LIAS, HLA-DQA1, CLCN3, ANK1, ATG16L1, POLR1D, UQCRFS1, CCAR1, HMGA2, NDUFS7, ADGRG2, ZNF215, H1-10, EFCAB14, GNG2, RNH1, WDR76, ORC4, GAL3ST4, EEF1AKMT2, NDUFA5, GLG1, PCSK5, KRABD3, DNAJA4, APOC3, ZNF451, PET100, PSMD12, H3-4, TIAM1, TRIM23, LAX1, CEACAM8, MLYCD, APOBEC3B, APOC1, CHD8, TAX1BP1, HNRNPH3, PPOX, TMLHE, IPO4, ATP7A, SMPD4, GOT2, UTP15, WDR18, NDUFC2, THEMIS2, ZNF616, MRPL10, TNPO2, HDDC3, AFTPH, MCM5, OSBPL5, ASAP1, MMS19, PRORP, CLCN5, TTC23L, TGFBR2, CD180, GAR1, ASCC3, MAOB, TSC22D3, IQSEC2, SPTLC1, INS, PSMB3, UQCC2, PAFAH1B3, HEATR1, AVL9, ATP5F1D, PAK1IP1, PSAP, CABIN1, VKORC1L1, RRM2B, RAB6B, SEC14L3, DHX40, CHAC2, COLQ, CD59, PPFIA1, MYO1E, C18orf32, DDX52, PLD1, REM2, CCDC90B, SLC25A3, LEPR, MPST, WDR6, ZNF319, CALCOCO2, H2AX, TUBB6, MICAL3, MGME1, VPS28, SERPINH1, NBEAL1, SQSTM1, PCYT2, TAF6, TDRKH, TBCK, TOP1, AGPAT5, DACT3, CIAO2B, PLEK2, WDR97, BCL2L1, NDUFB9, PCDH17, MCU, MAN2A1, RANGRF, TANGO2, KITLG, TFDP1, RIPK4, MIMS2, ZP4, MAN1B1, MCCC2, TRUB1, TRIT1, FAM234A, HEATR6, ERCC4, SUCLG2, CHD2, SLC25A21, LRRC14, ELP2, UTRN, SPTA1, PIR, CYTL1, TBC1D1, FCSK, RALB, IL20RB, TBCD, WDR3, MTMR12, MAP9, RCL1, CA2, NAV1, NAPRT, RNGTT, SAT2, DES, ETAA1, YARS2, PIEZO1, HEMGN, MDH2, INTS8, TTC38, UGGT2, PRICKLE4, GALNT10, FANCM, PDGFRB, PPP2R3C, MED1, ITIH4, TFR2, MINDY3, PIBF1, GSTM2, CPSF3, STRIP2, TXNL1, CYB5R1, SIRT2, CPOX, FIS1, EPB42, NOC3L, SIDT2, NECAP2, HNRNPM, PLCG1, MED14, NFKBIE, TSPAN31, GRN, PDE4DIP, ANKRD28, USP15, ANAPC2, ATP1A4, SKIC3, SCG3, PPARA, EPCAM, INTS7, VPS52, RPL22L1, AIMP2, CCER1, COX5A, NDUFA7, TIMM9, CDK5RAP3, DPCD, SIK2, ARMC12, PPBP, ALDH6A1, MAD2L1, MTRES1, CLYBL, ROBO2, TFAM, TIMM10B, SLC9C2, ACSL1, LRRC40, IGF2BP2, SCG2, TNNT1, SLC25A13, POLR1G, PCCB, TMC4, NLRC3, EHBP1, SMIM1, BARD1, SUCLA2, TTC7B, FAM184B, RARS2, NADK2, MGST1, WRN, HPX, ING2, COA3, MAOA, SPOCD1, ALOX5, ITGB3, ABCC4, M1AP, H1-0, NFATC2, WDR26, HBG1, LETM1, PRKAA1, MATK, FAM117A, MAP2K6, CTTNBP2NL, CWF19L2, CD47, ANAPC5, RALGPS2, NDUFB3, CLN3, RAB23, ARF6, PAM16, TSEN34, OAS2, GALM, SDC4, RFC4, NLRC5, TAMM41, HTATIP2, KDM7A, RAB9A, MTMR14, ATP5MC2, FTH1, TRNT1, MAPK7, ATP5F1B, ARL13B, BCAT2, PARS2, GOLGA6L10, ATP5PF, ARID3B, SNAPC4, BRAP, ERGIC2, ARVCF, NMD3, CA1, LBR, BNIP3L, NUDCD2, CAMKK1, PRPH, CGNL1, ADD2, TMEM14C, FAHD1, KIF23, SLC25A15, RGCC, RBMS1, ECE1, CASP8, EPOR, YEATS4, TRMU, PML, CTSH, SELENBP1, EIF2AK1, CDC25A, NANOS1, PCYOX1, PALLD, EPPK1, MTCH2, ALOX12, SPRYD4, ASIC1, TMT1A, RGSL1, H2BC12L, IVD, WDR81, DNAAF5, PI4K2A, FBN2, SDHB, LPIN2, BCKDHA, GTPBP2, TOP1MT, RHCE, AKR1C3, IFT38, ARL2, CALCOCO1, ITIH3, PYCR2, CNRIP1, KRT2, L3MBTL1, EXTL3, ST3GAL1, PTGR1, ARMC1, ZNFX1, PSTPIP1, GDPD1, TCF23, C8orf82, HADHB, VPS50, N4BP2L1, ATP11A, ACAD9, DIPK1B, MCUB, TMEM97, RPS6KB2, CHST13, SNX19, NSD3, EMILIN1, SIRAL2, FANCC, OARD1, MTMR10, HSPA14, CRAT, ATAD3A, CDK13, TAF2, FN3K, ZNF521, AKR1C2, ERI1, MOCOS, INTS1, CLDND1, DPH6, PIP4P1, TXNIP, AFG3L2, COMMD8, QPRT, AKAP17A, ACADM, URM1, IFT74, PRPS1, PRDX3, TRIM5, WDR13, SLC25A10, NDUFA11, COG1, PLGRKT, PKN2, H3C1, XIRP1, ATG9A, TUBA1C, ABCA3, MPZL1, MTIF2, SMC6, NUBP2, GINM1, MYO1D, GSTM4, H3C15, GMPR, P4HTM, TUBB2A, RAB38, SIRT1, TMEM63B, ARL1, KRT14, CASP3, ABCB6, PTMS, KIAA0513, JMJD6, KEAP1, REXO2, AURKAIP1, DUSP5, VPS53, MAK16, ETFA, WDR74, RO60, TST, FSD2, TMBIM1, BSPRY, TTC7A, EIF2D, H2AC20, ITM2B, GOLGA7, CLCN7, ANO2, TTR, ATAD3B, CASKIN2, EIF2B3, SPC25, FTHL17, SNX9, ANKS3, MYH10, FKBP5, NIP7, CISD1, EPB41L1, FMR1, MMRN1, DCP1A, PNO1, IGSF8, HSPB1, SLC25A4, NMNAT3, DRG2, VWCE, EIF4A2, SMDT1, PIGL, RHAG, QTRT1, OPTC, TIMP3, ABCF3, AGPAT1, ATP5PD, FAM151B, ANKHD1, NFIX, LXN, ITPA, ERCC2, COX6C, UROS, GTF2H2C, DHX34, FDX2, CENPM, REEP6, GLCE, JOSD1, FH, AFG2A, ZBTB33, ATG2B, ABCA13, TUBGCP5, RAD9B, AK1, TBP, LMLN, BRCA1, ESPL1, CFAP69, PCK2, RMND5A, DARS2, MAP6, NDUFV3, HSD17B8, SEC14L2, AAAS, CENPQ, MRPL38, MCM4, VRTN, CSPP1, UBL4B, TRAPPC6B, SENP3, NAB2, ZRANB1, HBB, KIT, PHKB, CIMAP2, RPS15A, CTNNB1, TRIM27, NMRAL1, CYB5B, ART4, C9orf72, OSBPL10, SLIT3, SAMD3, BAHD1, PHACTR1, ALMS1, DYRK1B, FAM193A, KIAA0319L, MAP3K6, NBAS, NCAPG, PNPO, RPL11, ZNF519, DNAAF4, ARMCX3, TMEM192, NFATC1, PASK, ATP2B4, TPST2, RAP1A, RPL15, AXDND1, TRAP1, TFRC, PDCD11, PRDX2, MED13, COG4, DECR1, RECQL, PMPCB, ATP5MG, SMARCAL1, NDC1, NUP93, TSPO, PSMD3, H2BC26, XRN1, QSOX2, NDUFB7, PFKFB2, GNB2, RAB28, JMY, NOC4L, DCUN1D4, FBLL1, CYB5R3, NUDT4, SUOX, SDR39U1, RDH11, PHF6, DHX32, NDUFA13, FASTKD5, F11R, POLK, PICALM, PRC1, NIPSNAP2, BRAF, CLCN4, SLC2A1, HTRA2, GP1BB, TMCC1, RRP12, RASA4B, CFAP70, ALDH1B1, PCCA, DMAC2L, MPDZ, ALAD, TMEM248, PDK1, REEP5, PARVB, PIN1, COX7C, VPS37B, NLRP7, FPGT, SAMD1, NSDHL, UCHL5, GSTO1, RXFP1, GNAI3, RNF169, CENPP, TJP2, NEUROG2, UTP4, RPL18A, KCNAB1, STON2, CROCC, ETFB, STRBP, APRT, MMAB, PCYT1B, MYD88, CLVS1, SOCS2, CHTF18, OSTC, DNAH10, ACSS1, ADD1, FXN, TRIP13, ECH1, NUP37, HDHD3, BLVRB, DTX1, ITFG1, SOBP, CILP, ZNF385C, SESN1, S100A8, POLR1F, ARMCX4, AARSD1, NNT, CDK4, NHP2, STAT6, ANAPC7, ERMAP, NBR1, VWF, BIRC5, DAPK1, NIN, PEX11B, PRPF39, LHFPL2, PDHA1, ECI1, PTRH1, ESRP2, TBC1D20, WSCD1, COX4I1, BECN1, PEX16, MTO1, OLFM1, RHOT1, POMP, HBQ1, NCDN, FDXR, SCARB1, GARIN5B, PRPF31, ATP5PO, PIP4K2A, LCLAT1, HMOX1, UTP11, HSPA9, TRMT2A, CBR4, TRIM58, ATG14, SBDS, GRPEL1, PF4V1, RDH13, TRPT1, DBT, RPL30, ALDH5A1, TMEM245, FAM114A2, HSF1, TMED9, STOML2, PRKAR2B, FTCD, OPA3, FAM8A1, TPRG1L, VWA5A, PI4K2B, KCTD10, THADA, SYCE1, FECH, HBA1, TMEM11, CAST, SFXN1, IPO11, MITF, HDDC2, DHRS7B, MRPL35, TFPT, RNF24, MIMS1, PRPF38A, RNF5, PPP1R12C, NDUFAF1, CALN1, AHSP, TAF6L, LGALS3, WARS2, CPNE3, PLXNC1, PRKAG1, TSPAN14, AGPS, BCAS3, AKAP8L, INTS10, NDUFB4, ZDHHC20, COX5B, TIMM22, GOLGA8B, PNMT, PKLR, GNPTAB, SEC62, LAPTM5, TANGO6, CIBAR1, PAK1, PGAM2, PTTG1IP, ZNF236, IMPDH2, PDE6A, FAM3A, AP2S1, DLST, ATP5IF1, CPQ, NIPSNAP3A, CTNNA3, NAT14, BRPF1, ENPP2, PRMT3, MCM3, TMPPE, ARMC8, A4GALT, IFT122, CIBAR2, PTGR3, CD58, PDCL, SLC39A8, NDUFA9, ACOT13, GRK5, ZNF687, WDR73, PLCXD1, FGD6, KPNA6, SUPT20H, NALF1, SKIC8, DDX49, TBPL1, ZNF574, EZR, MUC1, CDC23, ATM, GKAP1, NDUFA8, ISOC1, PBK, ATXN3, HPSE, GNL3L, YPEL5, CBX4, ZSWIM9, ARL15, HMCES, AGPAT3, TRADD, FAHD2A, MICOS10, ZER1, SLC25A11, IQSEC1, TOMM40, CRACR2A, TACO1, NAF1, LYPLAL1, NEDD9, TPSB2, TUSC2, TUBGCP2, THSD7B, UQCRC1, MARK3, MIB1, SERINC3, RIOK2, SUPV3L1, UBXN11, NDUFB5, UBAC1, NDUFB6, WAPL, DDX39A, SDCBP, GATA1, BRWD1, SUCLG1, MTHFR, RANBP10, RYR2, MPEG1, KRT9, SORT1, DTYMK, HCN4, H2BC5, DIMT1, DPM1, FARP1, VWA5B1, MAEA, CXXC1, ACAA2, CTNND1, ADAT2, TRIM59, CDC26, ECHS1, OTULIN, RPAP1, TRNAU1AP, WBP4, MRRF, UBXN1, MEGF6, ICA1, GCSH, DNM2, CDH1, ENPP4, CENPC, BSN, STRA6, SLC25A37, NDUFS2, NR2F2, TIMM17B, GTPBP6, TRIM3, SPRY2, ACOT8, RFX5, METTL13, NRM, RPS6KA4, BRIX1, DYNLT1, KIF20B, RAB10, CEP250, NDUFAF3, NEMF, LRIF1, TAS2R42, TNS3, ACY1, SLC6A16, CBS, ATPAF2, MYRIP, CFI, OSBPL6, MCM7, DRAM1, NHLRC2, ARL6IP5, MCM10, URB2, COL18A1, CYB5A, MTFR1, SNX30, PUS1, PEX2, PSMD13, PTRH2, RPL7, ARFGEF2, MMAA, SLC30A3, ZFYVE21, WDR75, RETREG3, STX17, SLC44A5, MICALL2, MRE11, CPLANE1, TSLIG3B, THNSL1, BAG2, ORC5, ITGA4, CTSL, TUBB4A, ABCB10, VMA21, CRPPA, NDUFC1, C1orf198, MAP1LC3A, CPEB4, MAP1LC3B2, NEK10, NF2
Column: NIHMS866513-supplement-supp_table4.xlsx-UpProtein_all-Gene_Symbol; NIHMS866513-supplement-supp_table3.xls-Upregulated_A0vsA5-Symbol

Paper: PMC5771482 (part 3 of 9)
